Paper: PMC8828635
Gene lists read by software from the paper's tables and supplementary files (Rummagene). Names were converted to human gene symbols, whatever the organism studied; row order is not kept.

Column: Table_3.xlsx-Sheet1-Table_S3_FRG_signature_genes_A_and_B
Caption: signature A, and the other signatures were referred to as FRG signature B ( **Table S3**)  FRG signature genes (A, B)  Click here for additional data file
Genes (216): CRYAB RELA ELAVL1 PRKAA2 PRKAA1 EMC2 BMAL1 AURKA MAPK1 HIF1A CDO1 HIC1 CEBPG CD44 PHKG2 LONP1 NFS1 FLT3 IFNG ACSL3 SLC7A5 CAPG STAT3 MAPK9 CDKN1A VLDLR PLIN2 ATG13 CDKN2A SLC2A8 GPX4 BNIP3 MYB ENPP2 SRC PTGS2 NOX3 ALOX5 MAPK3 SCP2 DRD4 IL6 ALOX12 CA9 ALOX15 HSPB1 SLC2A3 WIPI1 CARS1 DUSP1 NF2 NFE2L2 KEAP1 ACSL4 NOX4 HNF4A MAPK14 OXSR1 NOX1 SLC3A2 YWHAE PIK3CA RGS4 TF SLC38A1 ATG3 SOCS1 HSPA5 MTOR EGFR RIPK1 ZFP36 PANX1 GOT1 TFR2 SLC2A1 DDIT4 SAT1 BID ANGPTL7 ATF3 TLR4 GPX2 MAP3K5 AKR1C3 MAPK8 HRAS ATG5 CXCL2 FTH1 RRM2 ALOX15B TSC22D3 CAV1 TXNRD1 CHMP5 HSD17B11 TNFAIP3 IDH1 PML NQO1 ALOX12B PRDX6 SP1 CS EPAS1 ACSF2 ALOXE3 BRD4 BACH1 TP53 SLC1A4 FDFT1 SQLE ULK2 ASNS BECN1 SLC2A6 YY1AP1 NCF2 ATF4 FH KRAS CISD1 GABARAPL1 TP63 VDAC2 TRIB3 WIPI2 SQSTM1 SETD1B GDF15 CHMP6 MUC1 SLC11A1 CHAC1 HELLS RPL8 ATP6V1G2 GSS ABCC1 HAMP CBS PCK2 RB1 FTL GCH1 AGPAT3 TGFBR1 EIF2S1 UBC DNAJB6 GCLM PEBP1 KLHL24 ZFP69B LPCAT3 TMBIM4 G6PD HILPDA HMGCR TFAP2C MTDH MT3 DPP4 ACVR1B SLC1A5 TFRC NRAS NOS2 DDIT3 ZNF419 DUOX2 PSAT1 HSBP1 HMGB1 STMN1 ISCU PRDX1 CYBB XBP1 SNX4 DRD5 IL33 PGD ATG16L1 GABARAPL2 DUOX1 GCLC MT1G HERPUD1 LAMP2 ACO1 JUN HSF1 ALB ULK1 MAFG LPIN1 HMOX1 IREB2 NOX5 GABPB1 GLS2 SLC7A11 STEAP3 NGB ATM FADS2 AKR1C1 ATG7 SIRT1 VEGFA SCD FBXW7 BAP1
